Paper: PMC6996836
Source: Rummagene, which extracts columns of genes from supplementary tables. Genes are given as human symbols even where the study used another organism, and not in the table's order.

Column: pone.0228308.s004.docx-0-gene; pone.0228308.s007.docx-0-NormFinder; pone.0228308.s007.docx-0-BestKeeper
Caption: The primer sequences used for full-length cloning of candidate reference genes are shown in **S1 Table**  Standard curves of the 18 candidate reference genes.(DOCX)  Click here for additional data file
Genes (10): ADK EIF5 GAPDH RPL13 RPL14 RPL18 RPL27 RPL36 RPS11 RPS3

Column: pone.0228308.s007.docx-0-Delta_CT
Caption: Stability values of 18 candidate reference genes given by four algorithms.(DOCX)  Click here for additional data file
Genes (11): ADK EIF5 GAPDH RPL13 RPL14 RPL18 RPL27 RPL36 RPS11 RPS3 UBC
